Paper: PMC12231591
Source: Rummagene, which extracts columns of genes from supplementary tables. Genes are given as human symbols even where the study used another organism, and not in the table's order.

Column: lqaf082_supplemental_file.pdf-3-gene; lqaf082_supplemental_file.pdf-3-SYMBOL
Genes (56): SEC11C, H2AZ1, CALM2, RRBP1, PDIA6, ITM2C, MX1, HSP90B1, RPS2, CALM1, NME2, MTDH, ISG20, DERL3, TMPO, EIF5A, CD38, MYADM, TAGLN2, EMP3, SRSF3, NUCLEOLIN, C16orf54, H3-3A, ACTG1, SSR1, GSTP1, CALR, IFI30, LGALS1, H1-2, TXNDC5, EIF4A1, B2M, COTL1, PFN1, TUBA1B, UBE2J1, RPL22L1, CYCS, COX17, HSPA5, HLA-C, SUB1, CITED2, SPCS1, IFI6, VIM, MYDGF, UFM1, PEBP1, SEC61G, SPCS2, HLA-B, SELENOS, SAR1A
